Paper: PMC10104878 (part 3 of 99)
Source: Rummagene, which extracts columns of genes from supplementary tables. Genes are given as human symbols even where the study used another organism, and not in the table's order.

Column: 41419_2023_5788_MOESM3_ESM.txt--Unnamed_9
Caption: on five independent GBM expression datasets for all the human TFs [33] (Supplementary Table **S2**)  Supplementary Table S2
Genes (1033): APC PKNOX1 POLR3F COCH SIPA1L1 SPAG4 RASAL1 C8A DLX2 SLC34A3 OVOL2 VPS4B TGIF2 ZRSR2 EFNA2 ARID1A SMARCD1 MYL9 MBNL1 RBM42 TPM4 MASP2 HNRNPUL2 CEACAM3 LSM11 RERE MAP1A CIAO3 TMEM74B SPEN LSS GNA13 CYBC1 ARMCX3 ANKZF1 APPL1 SOX2 GFRA4 RGS17 R3HCC1L AGTR1 ADCY9 MAP2 PLCG2 PADI4 CFAP206 CRABP1 TTF2 NRSN2 SUSD6 HTRA1 BCL2L12 SKAP1 KRTAP1-5 ZFP37 OSGEPL1 MAP3K4 NPRL3 HIF3A TMEM255B MAGI2 GABRA1 DZIP1 DCX SHARPIN P2RY1 DAB2 CLEC4M HOXA11 CENPK OVOL1 ZNF83 DCAF16 HABP2 SKI TBL1XR1 TRMT13 ATR ZFP69 SCD5 SLAMF8 COX6B1 MAF APBA3 ZC3H4 CCDC136 CLN8 CAMSAP1 PSMC4 MZF1 TOP2B AP5M1 HEATR6 DYNC1I1 ZNF141 LAPTM4B SSR1 BMF PRLH EPHA2 CAMK2A BTBD3 NOL7 LCLAT1 RPL18 ZNF318 MAD1L1 NFIX PPP2R1A DDX27 STXBP3 CLGN ZC3H12A KRT13 ADNP2 TCIRG1 DCST1 BARX1 DPP6 ARHGEF18 QSOX1 CAMSAP2 ZNF174 SPHK2 COLGALT1 EHMT2 IL36RN NAV2 GCM1 ADNP LIPT1 B3GALNT1 RUSC1 DCST2 KCND2 HES6 AKAP1 WDFY4 SCNN1A CFAP53 COX6B2 SIGIRR DPF3 PANX3 PRTN3 TACSTD2 LYPLA1 MFN1 APOB CD8B AURKC CALML3 CASQ2 VWA3B PPP4R4 CCDC27 SDC1 BPTF LGALS13 CASP7 LNPEP ICAM3 FAIM CLN3 ARID5B CABP4 NR1D1 TSPOAP1 NKAIN4 NOL4L EEF1D MEOX1 GAB1 CRMP1 RPS4Y1 CUL4A WNT1 CHRNB1 CNTNAP1 ZBTB46 KHSRP ATG9B PRLR NALF2 HOXD13 ALKBH4 THSD1 PLA1A COQ7 F2RL3 DDX52 F2R GUF1 DDX19A TFPI2 TBC1D12 MSH2 GFOD1 IFIT2 CLSPN CSF3R PPP1R15A PDE4B RBM12 CLIP3 AKT2 DDX17 CSNK1G1 CBX1 ASCC1 HOXA7 MAP3K10 P2RY13 RGS12 MED17 CEACAM7 ATAD3C BAZ2B RUNDC3B ZC4H2 MTO1 ARNT2 GATA4 OR2H2 ARL3 HINFP ZNF134 CDC42BPG ODF4 SFPQ EIF4G2 FASTKD1 USP16 FLRT1 ARVCF TMEM255A KANSL1L MMACHC CLTCL1 SLC14A2 INTS11 BUB1 RFX3 HES1 DECR1 SMC2 TGFBI EVPL SMARCC2 BRD2 ELAVL1 APC2 BOLA1 TPR PELP1 SLC6A2 TOR1AIP1 FAAP100 ARHGAP35 NET1 STAT3 PTPRF ZNF286A FHIP2B TOPORS OGFRL1 EIF3J SUN1 ACKR1 CLIP4 KPNA5 FGF22 KRT15 NDUFA9 SLC26A2 TENT5D VCPKMT GSTA4 NEDD4L CLCC1 PANK3 CDC7 TLK2 SHMT2 LHX9 ZNF117 PPA1 NCLN PLEKHG6 ZNF8 FGD4 RHAG COL12A1 NFATC4 CLBA1 ZNF480 DSEL CES3 FAM193A GABRA6 HOXA2 YY1AP1 CLK2 AMHR2 GZF1 DYNC1LI2 CNTRL BACE1 MOGAT2 ZNF500 TBX1 SIRT1 CNOT2 HSD17B6 HOXC5 IFRD1 MVP ERCC8 HMGXB4 CLCF1 IMMP1L CA6 HOXD11 KLHDC3 JPT1 FAM204A DOK3 B2M STAT5B CNPY3 PCDHGC3 MAGI1 IGFBP3 SLC30A4 MMP13 IRAG2 RBBP9 EGFR COTL1 EOGT MAPK14 PPP1CB GABPA C1orf116 PDC SH3BP4 CACNA1S GABRP CDK5R2 STX6 FARP2 SALL2 PTPRH SLC2A4 AVPR2 ALOX12B HECA INTS12 RBMS1 IRF9 WASF1 KCTD3 LDHAL6B CLEC1A PRR14 CCDC22 DNAJB5 KCNJ8 ZNHIT1 CCDC6 ELAVL3 CFAP410 SYT11 PER1 ZNF208 CCDC120 SCAF8 SCUBE3 RNF126 CD27 MAST2 GCDH PGLYRP1 HNRNPA1 TNPO2 TACO1 PLIN3 NCOR1 PRR4 BMP1 BHMT NOL4 CES2 CDC40 HOXA3 KLF13 LRP1 FRRS1L DDX49 NR5A1 TOX3 ENTPD8 EXOC8 KAT6A CRY1 TTC3 HSD3B2 SHTN1 FNDC8 IKZF4 NHLH1 ZNF417 PSG9 ZNF551 NRGN STARD10 BCOR NGRN GNG4 CCNI COMMD6 CCND2 CHAF1B WDR59 UNC93A CDC123 LSM5 DHX35 LRRC75A TRIP11 SAP130 CAMKV RANBP17 BOP1 EPHB4 C1QTNF8 PPP3CB KIF1B CACNA2D3 MRPL40 MTCL3 CDCA4 E2F4 RSF1 LYPD3 H4C5 ALOXE3 HAPLN3 PAX6 SRPX2 IGFALS OSBPL2 ITGA3 ESPL1 CHST15 BSDC1 SIRPA CCNL1 ARHGDIB NDE1 SOX10 ASNSD1 PNISR TANC2 CDC73 CYLC2 EBF2 KRT34 EIF4G3 CRLS1 ZNF248 HOXC10 LUC7L KCNK15 ITGB7 DZIP1L C1QA GYG2 NUP50 ZNF609 EFHD1 GGTLC2 MAP3K7 KNG1 SPICE1 NDUFAF4 CENPM ST7 MRGBP ZNF175 AFDN DPY19L3 CBFA2T2 TCOF1 PTBP2 FAM133B KCTD15 EXOG TULP1 CATSPER1 NUBPL COL5A1 SCAP ASNS DPYSL3 EEFSEC GPATCH1 TTC28 BPIFB6 GPSM2 CYYR1 PRR3 COL5A3 ZSCAN32 DPEP1 PMS1 SHPK VPS50 NID2 CDKAL1 CD2BP2 PHF20L1 MRPS12 CENPA APBB1 HNRNPA3 KDM5B SNRPN LYVE1 PIK3C2B LRFN4 GRIA2 MAGEA10 DPH3 GP1BB OVGP1 LPP TAPBP IL2RB ACOT9 RBM38 ENOPH1 PRUNE2 BPIFA1 CAMKMT HOXB7 SPATA32 TAS2R14 ACE ATP2A3 H3C7 RMND5A NDOR1 TOPBP1 ADTRP E4F1 ERG RIBC2 EPN2 ACTL6B CLDN14 ZNF776 HLA-A CLEC4A NT5C2 ZKSCAN4 WAS CCDC102B MYOF GARRE1 YJU2B FAM9B SECISBP2 MED1 ZNF410 RDH8 NOL6 TCHH CEBPG HAND2 PHAF1 GUSB ZSCAN18 RACGAP1 PEX2 TJP3 BMPR1A PITX3 NTN3 KRTAP2-4 SLC61A1 DHX29 CNR2 PAXX FGF18 ST18 VPS8 BAG4 MFAP1 RPRD1A KRT4 CD160 SEC61A2 HOXA10 MDN1 SNX27 HNRNPH1 SATB2 SPRTN TMPRSS15 ANKRD28 CCN1 TRIM28 MORC1 C12orf42 LUC7L3 PSMA3 SLC29A3 ZNF85 ARHGEF26 TECPR2 MISP PLD2 TNFSF9 ZNF532 SNRNP70 TAS2R4 AKR1B10 EIF2AK4 BLTP1 PRKACA EYA1 CDY1B HOXA1 BCLAF3 DBP ADGRG1 ECEL1 STX1A DCPS USP21 CACYBP BAIAP2L1 DMXL1 ATG9A FMNL1 MYT1L DGKE DAG1 EPS8 BCAS3 C8orf74 SIX5 COL9A2 EXOC2 JHY BRD4 ZNF43 SETD4 KAT8 CLEC4F RREB1 PIGN NEK4 DDX21 FUNDC2 CLDN19 TRIM17 CEP76 HOXB2 LRRFIP1 ZNF529 APOC4 STK31 ARMC1 ZFP28 DNM1 CNOT4 FBXL12 PLAAT3 IFT140 FZD8 TMEM147 OTUD3 TRAPPC8 DSC3 DGCR8 NCOA6 BCL2L1 THSD4 CLPP ORAI2 GSTCD CDC5L ADAR ACACA IL10RA DNAJC4 ATAD5 PTMA ACR BCAN CELF3 TLE5 HRH2 TNFRSF8 B3GNT9 HOXB9 TLR3 AMN MED12 NXPH4 HOXC11 U2AF2 HMGA1 CDK2AP2 SLC35D1 SF3A2 ARL5A KRT16 TFR2 TRIB1 ATAD2B MAP3K8 SSX2 KDM4B HAUS5 FLII CSF3 ZFR CHD7 CTCF ABCF1 GJA9 TRAF3IP2 ASGR2 CREB1 APOLD1 MGAT1 CDAN1 ZFP36 MED13L ZNF263 MINDY1 BRSK2 SLC1A2 RPP25 C8B REX1BD GYPB DIO1 TAC3 OGA ABCD2 GNL2 IVNS1ABP SP140 GPR107 GPR45 UQCRFS1 GIPC1 JUN HOXC9 ACTR3 LSM7 MBTD1 NKAIN1 ATN1 GRAP2 BRD3 SMARCA4 MDM4 DNA2 NLK ETFA TUBB2B CLIC5 PACC1 PRKAR2A NCF1 ST6GALNAC4 INTS13 ACAP1 ZNF3 URI1 MAP2K2 TAF1 DHX40 SLC12A7 PHKA2 EREG PRMT5 C11orf68 RBBP7 TREH CDKN2C GPR3 RAB11FIP2 PRIMPOL HES2 MSN NDST2 EPM2A MATN2 MPHOSPH9 WLS SCT FRA10AC1 MDC1 ALPI KDR SPINT1 GTF2I IGF2R EPB41 WDFY3 RNF24 PIK3R4 COL9A3 NR2E1 PCOLCE LEFTY1 ASB16 CDK8 NEK9 NKAPD1 FOXN1 TMPO SNRNP200 CCDC167 PRPF31 MRPL49 ITGAM SMAD7 ZSCAN16 ATP4A CLNK EXO1 PRDM13 ZNF665 EXD1 KLF2 NKX2-5 CDK9 DDN KLK3 ATG16L2 DUSP16 FOXN4 OR2G2 PML PHF21B CHD3 ANKS1B PABPC1 FYCO1 GPHN FOXF1 OARD1 VPS52 NUP35 MTMR11 RAB29 AFTPH PLEC GRHL2 MPZL1 GPR161 ARHGAP4 EXTL2 CTPS1 ALPP CKB CA5A DOLK CYP11B1 RAPSN USP19 CRAT NMRK2 TARDBP GSC2 FAU CCNO KCNQ2 TPST1 HBEGF MAGEA11 PAK5 STON1 CXCL11 HORMAD1 HFE ZNF552 ZNF544 ARTN ARHGAP22 CCDC174 NCAPH2 BAHD1 RNF121 ACO1 ZNF682 HEATR1 SLC35H1 DPPA4 CCDC138 SPRY2 WDR5B PRR15L ACSL4 DSE H1-5 C1S EIF2B1 PARK7 PI4KB ARL6IP5 ATP5MJ MAN2B2 MLLT11 LILRB1 H4C7 BHLHE23 NUDT9 MALSU1 ANKRD49 CD1B FBXO21 PGGT1B ZNF224 SLC18A1 SPAG8 SMG6 INTS7 GALP RBM22 NOS1 TFCP2 TGFBR2 ZNF20 SMAD5 PRSS50 GJA3 SDK2 PARD3B MTF1 KCNAB1 HEBP1 CACNA1C BBC3 HSD17B11 UTP14C GPATCH8 CCNC GRB7 CMTM8 DPF2 GPLD1 CRB1 ZNF638 CASP3 HK3 ZNF586 BRDT HNRNPC CCL17 PHKB SPEF1 HDAC2 C19orf18 DOK4 C5orf34 DENND2A ZNF146 SCRIB CEP192 ORC4 CASKIN1 B3GNT3 CYP19A1 C10orf95 ARID4B ELMOD1 TADA1 CCDC186 CHD9 TOP3B GPBP1 WAC BNIP3L FAM76B SERPINF2 CBLC FGA ZNF471 CNST RALGPS1 ENTPD7 ELN ACADS ZNF606 MYG1 PILRB LEMD3 KRT36 HSF1 OPA1 LAMA2 PRPF40A CBX7 SLC12A5 NOD1 DDX47 FOXF2 DMAC2L HIPK3 BMPR1B GOLGA5 GSTM4 SLC25A31 ICAM5 USP24 CIMIP4 NR2C2 PRICKLE3 SCN4A MAPK8IP1 CMTM2 IL12RB1 CHD1L LMNA ABCG1

Column: 41419_2023_5788_MOESM3_ESM.txt--Unnamed_10
Caption: on five independent GBM expression datasets for all the human TFs [33] (Supplementary Table **S2**)  Supplementary Table S2
Genes (1032): GFRA4 DGKG SEC16A MYO1B FGF1 BBS2 EPM2A GRM6 CCL15 ENAH PRKD2 GPR75 SDHA IPO4 HPGD RHBDF2 RGS12 KERA ASCC1 EPHA2 CDSN SIPA1L1 RNF2 ENTPD1 MSC NUDT21 TEF RBM14 SANBR NDUFB7 DHX29 CCNA1 ADGRL4 FRAT1 RABEP2 EFEMP2 MPPED2 MAPRE1 SLC52A2 LPP FCGBP RAB14 ZNF609 CKB EDNRB EN1 WDR6 PRRG1 HECA FGFBP3 MX2 PITX3 CHRNG BCORL1 NUP50 ZNF85 BLMH RBFA PDS5A NOVA1 ADCYAP1 NAA16 OCEL1 MECP2 APOC4 MAFF NUAK1 EFNA2 VPS13B HOXA4 STK24 AGRP CCDC177 TPCN1 CSTL1 MUSK TTC3 SHC2 MTUS1 BATF3 TLK2 SH3BGRL DCAF17 RBPJ TNS2 BRD3 ITFG1 SCLT1 TBC1D2B TUBGCP3 ARHGEF1 PHC2 NIP7 ZNF345 SLIT2 SPIC KLHL26 ZNF562 CSTF2T SQLE ABL1 ARTN ZNF197 ZNF107 CAPRIN1 CCDC88A GIPC3 SALL2 KCNJ13 LILRA2 PLCB3 CES2 ATAD3C DKK3 KRT12 TIMM23 SERPINA7 DYNC1LI2 ELP3 RORA CRNKL1 GAS1 CEBPG PHLPP2 ZFR2 SLC17A2 IGF2BP1 GPR63 PGAP3 DSC3 RAC3 HOXA11 EXOSC5 GLIS2 SECTM1 PGAP1 EXOG MKNK2 HAGHL ZNF432 ARHGEF7 CRAMP1 MBD3 SLC12A5 MED26 ADH7 PAXIP1 UBE2W MST1R NGLY1 GPBP1 NAV2 STAB2 LSG1 ARHGAP19 ZMYM6 SNRNP70 BBS10 FZD4 HFM1 SPG7 BSG BIRC5 BAZ2B TMEM127 GPS2 CGB1 IRAK1BP1 TMEM254 BCL2L10 COLEC10 ZNF227 CENPF HMGA2 VPS50 LHX9 NDFIP1 DDC CD86 MC2R QTGAL TRIM21 OR1D4 CBLC KDM5D NMI INPPL1 HSPBP1 ANXA10 CNR2 PRDM11 MGAT1 CLIP3 QTRT1 POLR3K PSIP1 ATOSB GLRA3 SMARCA4 EXTL2 PIP4K2C LBR KNTC1 EPO CCDC9 PRDM13 CELA2A GALNT6 CSRNP2 CCDC97 EP300 FOXL2 CEP55 LIN7B EVI5 MSX2 BPIFA3 BPIFB2 SLC44A4 ITGB5 C5orf34 TTK SYNGR4 DAO TMEM40 SLC3A2 SUGP2 RANBP17 CLCN2 RREB1 MEX3C BCAM TROAP ZNF10 TDP2 F2 KLF12 BAIAP2L1 TNFAIP6 ARHGEF18 CYP2A13 NID2 NOVA2 EXOC5 HOXC5 SEMA6D CENPA GPR183 LDLRAP1 CDH22 PEX26 MAP3K7 B3GALT1 CACTIN HUWE1 RAPSN BACE2 TST MAG TSSC4 GDAP1 DPY19L4 ELN ZNF365 ECH1 PCBP4 SLC34A2 CHI3L2 CDC42BPG RWDD1 DPAGT1 CACUL1 CDH3 PSTPIP1 ZMYM2 SPATA16 RPAP2 FOSL2 MDC1 C3orf22 CDA FBXL12 CPEB1 ANP32B GNAS HOXD3 FANCG DLX5 CARD14 FRY HIVEP2 PSAT1 CTSO BABAM2 ARFGAP3 LMO2 CLEC4M SLC67A1 HMGB3 RAD9A ANKRD50 ELMOD2 CCKAR MCUB FBXO17 WASF3 ZNF783 CPQ EPHB3 C14orf132 ZNF426 HOXA2 KRR1 RITA1 GTF2A1 ZFYVE16 PTX3 VAMP5 ALOXE3 NCOR1 KIFC1 ROBO2 SH2D1A CTIF LUC7L3 MMUT DEPP1 LRRC4 KLHL29 FGFBP1 UCK2 ADAT2 HSPA4L ASH2L SAFB CEBPD ZNF154 BRF2 INPP5E FBXW4 LARGE2 UBE2H CST1 AMPD3 MICAL1 APOC1 INHBE ZNF34 ZNF8 ESR1 TOM1L2 RIPOR2 LRRC40 TCEA2 ITCH LIPK CCNT1 ZNF230 ADAM11 H4C3 AGAP4 ICA1L EHMT2 CYC1 U2AF2 SPSB3 TK2 PRDM12 PPP1R2 ODAD1 HDGF DNTT ZCCHC14 CCDC17 APOA2 IRGC SAV1 SMCHD1 ARC ALDH2 ZNF558 BLK PPP4R2 PLEKHA1 ZNF134 ANKS1A SOX10 SLC22A7 MGA POPDC3 SLCO5A1 DMPK MCM3AP DIAPH2 KLHDC7A MPIG6B EIF5B C8B FKBP2 MTR MYO3A TEDDM1 IL9 DCP2 USP21 LPXN ZNF331 HCN4 CNOT1 CASR SPRY1 ESPL1 ACKR3 ARSF IFI30 INKA2 MID1IP1 CCDC186 CHD3 PITX2 CBX8 RBM22 PRMT1 NOP9 CLEC1A ATRX ADAT3 SRC TET2 TOP2B TPP1 NKX2-1 SAPCD2 METTL18 POLR2G ADNP CDCA4 MED24 KDM4B GATA2 THAP9 KRT6B ZNF419 HS3ST1 PHKB CUX1 VTN IL22 GYPB BCL2L2 HOXA3 ACADM RERE CREBZF HSPB1 CHST10 DENND1C CAMKV TCN1 DDIAS CYP24A1 TMPRSS6 FAM20A ETV1 ZNF587 CROT ZFP37 CFAP61 HOXA1 SEMA6B COL16A1 SLC12A2 H1-3 HOXB9 MSH5 ZNF22 PFAS DMD GAS2L1 STK40 GSTA4 DHX32 CACNA2D2 ZNF44 BYSL UNC93A HSPG2 FNDC3B NXF3 FNDC3A CEP57 TJAP1 TOGARAM1 SLC8A2 KLHL20 C10orf95 AMTN MAGED2 CTNND2 MALT1 POLG2 TEX10 ETV4 HOXC6 CAP1 CREB1 PROP1 AGAP1 ANKRD17 NRP2 KATNB1 CEP112 ZNF43 DUSP6 CDK2 NR4A1 GP2 EPAS1 TEAD3 ATP7A FOXN2 TMEM39B TECPR2 PATZ1 JUNB CFAP418 CPN1 CDH5 TATDN2 MMRN2 ZNF805 HRC CCR2 ENKUR GLI2 DOLK RPH3A MED20 SVBP EPN2 CDH2 TRO RNF128 PLEKHF2 GATM MZF1 AHDC1 CKMT1A ZNF665 KPNA5 CD79A BRPF1 LETM1 NSRP1 SLC35F2 CSN3 ALOX15 RSAD2 NEK4 GSTO1 CDCA7 ZBED8L THOC6 CSNK1E PRR3 ANKRD33 NXPH4 DDX50 KLHL24 KLHL1 ARNT2 FGL1 STAT5B TNPO2 C20orf144 VASP OARD1 ZNF217 GRM4 CLNK SPMIP3 BCL7A TUBA4A EYA2 CDHR5 CCDC14 STARD7 SETD5 GNB1L DHX58 NQO1 ASH1L MAS1L ARMCX1 E2F5 CALHM4 PAQR3 NFIX ZNF761 HNRNPA3 LEFTY1 UBA6 PRRG3 PTGES2 DCP1B RGS10 OR51I1 COX4I1 SLC5A3 GSK3B ZKSCAN2 ENTPD5 MYH3 CD2AP CLASRP PDE4C KCNK7 MED17 CNOT10 NIT1 FOS UBQLN2 UCKL1 UNC5CL IFITM3 CWC25 CD8B FOXG1 DNAJB12 MYH13 MGAT4B TFCP2 ADAM7 WNT8B BTNL3 PHF1 ZNF573 MTSS2 CUX2 KHNYN SMG9 PIK3R2 IRF2BP1 CSNK2A1 P2RY13 DUSP2 ALDH3A1 MED9 ELAVL1 HOXA10 TNFSF9 CCNT2 MAPT UBN1 COPB1 BRSK2 TH PHF21B LYL1 GUCY2D MUC5B DENND2A LILRB1 FAAP100 BMP7 CSPG5 TGFBR2 NPEPL1 CD247 ZNF146 PLAUR CRMP1 BRINP2 RPS24 IRF4 CARTPT GPR137 TMEM204 NLGN4X CRHBP ID4 ZFP28 APOF S1PR5 HIVEP1 BEND6 RACGAP1 ZC3H4 TULP4 CDK5R1 ATP4A S100A4 GLI3 RNF8 RPRML CCNB2 CAVIN1 ZSCAN16 TRA2B RBM42 ZNF320 PDZRN4 MMS22L HOXB3 BDKRB2 PHC1 EFNA3 CXXC1 PRSS36 CLEC16A EXOC3L2 LONRF1 CEP135 PADI4 CENPT DICER1 ELOA CNGA3 THAP11 CPLX2 SLC1A2 UBAP1 ANXA6 ARRB1 SNCAIP MAN2B2 ZNF551 GPR85 CNOT2 SLC8B1 SLC16A4 DDX31 RHO CDH17 POMT1 ESRRA LRP8 FLNA USP19 TONSL GRB7 AKAP5 ANTXR1 CLASP1 TNFRSF11B ALPP NAA25 FUT6 MCTS1 MAP2 MBTD1 FYCO1 SSTR3 COL4A2 MCF2L FRAS1 EGFR MAF DVL1 CD244 APOB TFRC HOXC8 TPR ZNF287 PSG1 SGF29 YME1L1 RFWD3 NOL10 NHLH2 LAD1 IQCN FUBP3 CEP290 ZNHIT6 RSF1 AGL AMOTL2 TTC23 THG1L TSR1 ERO1A LRBA LRRTM4 MRPL3 GALNT10 ARHGAP44 CD200 SLC22A13 ZNF226 KPTN NIPSNAP2 BARX1 ARHGEF4 TRMT1 HOXB8 LRRFIP2 KAT2A OVGP1 ARFIP2 POU4F3 GALR3 FAM9B SSX2 CNOT6L GLRA1 TUBB2B SBF1 BRWD3 TMEM147 THBD CYP2A6 ZNF132 C1orf116 MKKS PRTN3 ZNF267 VPS37A INHBB U2AF1L4 GRID2 ERBIN HOXA13 DDX10 COA7 LATS1 CYP4Z1 TLX1 SMCO4 DNAJC3 CPSF6 ZNF318 CLPP APOC3 CTSF TTI1 WDR77 THSD1 GFRAL ALX4 CARNMT1 CBX4 ATP10B ZNF682 ZNF446 FAP PDPN N4BP3 SPAST ORC4 ZNF384 IL17A PLSCR1 PIGA AIFM1 NMUR1 ANPEP CHST9 APBA3 RBBP9 BCL2L12 TGIF2 HNRNPH2 SHARPIN CYP26A1 SAP130 E2F6 DLAT HLA-DMB PDCD6IP TMEM45A CEBPA MCTP2 MYO1F CCHCR1 AMELY LPO ANTKMT ARHGAP4 EFR3B ARHGAP1 HIGD2A SLC28A1 KCNJ14 NKRF BMP4 CDC14B PTPN21 ZNF3 AVP TIGD6 PNMT ACACA ZNF302 PSG9 CLIC5 MSL2 CS DEFB129 CREB3L3 IGSF3 MAP3K8 SPMIP9 MUC13 SARS2 DGKZ SFPQ MYH11 ZC4H2 NOC4L TMEM43 LST1 FAM171A1 ZNF671 ADAR TBC1D4 FXYD2 CERS6 PLXNA3 COL9A3 PUS7 NPPA FURIN CLK4 C1QA CHD2 DKKL1 LMNB1 HDAC2 TOX3 BMP2 RGS2 MEX3B OSGIN1 NUBP1 MYCL CACNA1E ZNF528 NUP93 LCK INHA TRAPPC2 CHD7 TYR NUP214 USP33 GAB1 CD84 FBXO5 KCTD20 KRT4 PPP1R14D RHBG CDKN2AIP EIF3J MADD TNKS BRD2 BCLAF1 RASL10A PPRC1 EOGT DNASE1L3 CAB39 RARS1 RPF1 DAP MTX2 APOA4 FZD10 SLX4 KCNB1 DCTN1 FOXF1 NDUFA3 ZNF638 FCGR2A SMARCD1 CACNA1S PPP4R3A UBE2D3 FHL1 DPF1 STXBP2 ZMYM3 LILRA1 HNRNPDL FKRP EREG OPRM1 SUV39H2 ENPP1 CTDSP1 APBA2 DDX17 MATN2 RBMS1 DLX6 COL15A1 DDX52 LY9 DHX36 CSH1 VOPP1 NCF1 PPP1R15A SLC25A21 CYP11B1 NUP188 FOXJ1 ADM SPIDR CKAP5 SEC23B TMED10 EIF1B CASZ1 CSAD OBSL1 DDX42 SMUG1 LMX1B RORC TCF7L1 MAGEF1 MIGA1 HNRNPUL2 TNFRSF12A RBCK1 HTR3A MFAP5

Column: 41419_2023_5788_MOESM3_ESM.txt--Unnamed_11
Caption: on five independent GBM expression datasets for all the human TFs [33] (Supplementary Table **S2**)  Supplementary Table S2
Genes (1030): ERCC1 LTBP2 MAPK1IP1L DCAF16 ST6GALNAC4 CTNND1 ZNF446 IKZF5 SLX4 DTX3 SIGLEC6 P2RX2 TAOK2 NT5DC3 CCDC138 MORC3 HIC2 MBTPS2 HYCC2 PUM1 VWA7 HIP1 MYH3 GPLD1 FERMT2 NUP155 NOS3 STAT3 ENOX2 THOC7 ZNF432 IRAG2 SYPL1 OSBPL8 STAU1 CD58 DIPK2B PLAGL1 SERPING1 ANK1 PLPP2 ZCCHC24 IMPDH2 ORC6 BLCAP CILP CDH17 TMPRSS5 MDC1 KCNJ5 ZNF8 MC3R PTRH2 SKAP1 DUSP2 NXPH4 EVA1B FHIT STARD6 ZNF549 PKMYT1 ZNF609 CCNT2 STAT5B FCHSD2 THSD1 FOSL2 ABCD4 MST1R CDKAL1 MED24 PTMS ZBTB14 BPIFA1 COG7 CLSPN FYCO1 GPSM3 CLCN4 TRIM21 NLGN4Y FGD6 F10 SNRNP70 NCOA6 DDO ANKRD2 THSD7A ZNF786 CPA2 MBD2 MBL2 GARIN1A RPS19 SUV39H2 ALG13 VCP RALGAPA1 CDH6 CD2BP2 ANXA9 ABCC12 SPATA31G1 TMEM255A ARID1A ABHD17C OR2H1 ZNF34 WWC2 TBCD BMP2 ZFYVE9 LPA EPM2A ANXA1 ASB3 KLK6 FOXN1 LIPE DUSP1 BNIP2 SINHCAF GAB1 CNOT3 SMCO4 DHRS13 UCHL1 MIPEP TIMM29 HERPUD1 ZNF384 ZFHX3 CBLN2 FAM13A NXT1 COL7A1 FYTTD1 ALG14 CA12 CTNND2 OXSR1 SMPDL3B FZD5 ACP1 RASSF6 ZNF606 SYCP2 EXTL2 CHAT PNKP HDAC2 HOXD11 FAM181A WWP2 PSD ZNF3 CERS4 VRTN AMN ERG CEP70 EVPL IPO9 RCBTB1 PTPN21 TCHH H1-10 TH PRG2 ZCCHC2 EIF5A VPS9D1 SHOX2 CST5 CDHR2 CLDN5 MAU2 FBXO7 CEP57 BBS4 PTDSS2 HOXB6 SCARA3 PGAP1 DCX ENPEP KIF13B WDR6 ARHGAP35 COL21A1 OR2B3 SLC6A14 RIF1 TNFSF9 KIR3DL3 IL22 CELA2A DCXR NHLH1 RAP2A MAP3K13 SLC17A6 COL1A1 DCTD TSHB DLX6 ITGAM DRC9 CYP11A1 REG1B DNAAF3 HINFP ERCC6L SPTLC1 CLN3 FGFR4 PSMD1 SKA3 CTSO LUC7L MARK2 CKAP2L ABITRAM ZNF211 AKAP12 USP9Y KLK4 PIGB FBXL8 APBB3 ZNF571 CDC7 BLTP1 DTWD1 ZNF875 CDC16 DCP2 HMBS AP1AR PDPR XPNPEP3 SGF29 TEKTL1 REX1BD NOL4 NEK9 SIPA1L1 DCLRE1A LAS1L KIF1B ARHGAP24 TMEM140 CD8B GFRA4 GNGT1 TOR4A TNIP2 APOF STK3 UBR5 NGLY1 HES4 CPSF3 RASSF8 MYCL DES IGFBP4 ZNF273 DOP1A LAMB1 ITGB1 NDUFA3 FPGT TNS3 CD1B LPAR3 DISP1 ZNF669 ELOVL2 SSH3 MTTP HNRNPH3 RIN3 CUL2 MSL2 USP21 XIAP ABCB7 CCDC167 PRPF19 INTS5 GP6 KBTBD11 GOLM1 GALR3 CD96 CCDC71 LSM14B SERPINA7 CYP17A1 NUP50 CARMIL1 CYP26B1 CLBA1 TRIB3 ZC3H14 IFNB1 ZNF132 TENT5B ASXL1 NCBP2 ZER1 MVP TXNRD2 NOS1 RNF216 MME LIG1 ZNF44 CRYGS SCRIB CAMK2N2 FNDC3B MED16 EXO5 RAMP1 BLK ZNF329 DUOXA2 NDUFA7 CLIP3 SPRY2 HADH GLRA3 ORC4 CYP2C9 CDH24 BCLAF1 ARHGAP6 CLCA2 PPP1R10 TCTN3 ELAPOR2 COPS8 ALDH3B1 LYN AXIN1 CDX1 HEPACAM CCDC102A DST SPATA2 EBAG9 KRT14 ADAMTS10 ASH1L TFAP2E COL17A1 HOXD3 CELSR2 IGSF1 ADRB3 SSH1 PTBP2 TNKS HDGF VGF B9D2 IL1RAPL2 WEE1 CCR4 ETAA1 NAA16 MSX2 CETN1 ZNF45 GPAM BUB3 NSMF KLRC3 SSRP1 SEMA4F TIPARP CEP350 RBM34 B3GNT7 AZU1 CD6 RAMP3 HNRNPH2 MEOX1 TFAP2C KRT6B GOLPH3 MEST NT5C3A ARHGEF18 ADGRL1 MYOF DHX9 NOL4L PLD2 LRP4 CPB1 ZNF497 PRG3 AFDN DEDD CRP RYR1 MADD PNISR ANKFY1 HEXB APOBEC1 ANXA3 METAP2 CASZ1 ASIC1 PDE9A MFAP5 SRSF8 SCT CTSV NFKBIA FASTKD2 KATNB1 CACHD1 HSPH1 MILR1 EDN1 GPR171 KIAA1549 CLPP FZD1 CASP8AP2 CCDC12 RTF1 CCNB1 CDK5RAP1 KIN CDYL DNAJC7 NIP7 CYP4F22 CRABP1 ADGRA3 GPR132 HNRNPUL2 IFT122 SETD1A TNNI1 NSRP1 CELF6 NACAD ETFA DKK4 PTK7 ZNF611 ZSCAN32 TLX1 ZNF813 POLB CD83 GPATCH8 ZNF226 CPNE9 CAP1 ELAVL2 CRIP1 PAX8 VPS16 LHX5 SLC17A9 EGFR CAMK2A CYP3A4 SYNC CLSTN2 TCAIM EXOSC2 HOXD10 TMPO LRRC58 ZNF444 ZNF250 GPBP1 HHIPL2 N4BP1 ABCC5 ZNF20 FBL ZNF10 PRDM9 TREH NOVA1 PLPP3 KPNA5 PHIP H2BC15 CSNK1E HOXA11 NASP IGSF9 KRTAP5-9 CCR6 HRH1 ASB13 MUC4 PLIN3 LAP3 ST3GAL6 IL21R PDK1 CHD7 CLIC4 CSHL1 PPP3CB EHMT2 DDHD1 CASP8 LFNG CRISPLD1 CREB1 NDRG2 TBC1D4 SST PRDX3 EID1 FOXD1 TEX14 ALOXE3 LEF1 RNF41 PHLDA1 GP2 TRIM29 LAIR1 ABCC2 AEBP1 INHBE MAP2K3 CDK19 CCDC9 IRAK1BP1 DACT3 RHOBTB1 PDLIM3 DCBLD1 NID2 ING1 CWF19L1 PRELID3A PPP1R13B MAFK NDST4 PHKB MLLT1 NTF3 STAG2 GRWD1 CRX HMG20A TTC23 ZNF91 KIF27 BICRA MRPL50 TCF15 TLK2 RXRB LY96 ADAMTS1 MAF EFR3B TAF4 ZEB2 MAGOH EEF2 AZI2 SEPHS1 C20orf204 NEUROD4 CRACDL BCAS1 YY1AP1 CBX3 CEACAM6 BRI3BP THOP1 QTRT1 WNT11 KIF21A APOBEC3G DKC1 SOX1 GLI2 FUBP1 CLDN16 DHRS1 ARHGDIA PHF3 ANKRD11 PCOLCE GDI1 TBL3 MICAL3 EN1 HOXC11 COQ3 LSR GRIA4 PCDH17 BET1L TEX44 RETN DDX41 LAPTM4B SLTM IGFBP6 CIRBP TRIM3 HCN2 HIC1 LRRC8D SLC1A3 RND3 AFAP1 DNMT3A GYPE FAM222A PAXX BORCS6 DMGDH TAS2R14 HES2 CXXC4 DHTKD1 CREBBP GCDH TRIM36 XPO7 C1orf116 LYL1 EIF2B1 CDHR5 ZNF318 JAM2 CSRNP3 RNF128 ORMDL2 FANCE DDX39A TMEM268 ALPI KIFC1 ALPK3 MAP4 HGH1 PSD4 ZNF584 JRK TOP2B STK11 DOCK5 SND1 TCAF1 LPXN GABRB3 DUS1L AGBL3 MTMR9 UBN1 NUP62 CEACAM8 ZNF200 ZFPL1 ATP1A1 CENPK AGTR1 HOXB7 C1QTNF4 PLTP DSC1 KLF3 SOX5 NONO DLD ANGEL1 PFKFB4 HOXC6 EEIG1 SALL2 MYH13 UNC45A TNPO2 BHLHE23 CETN2 SLC15A3 ATMIN SPAST NOX4 ZNF510 ZNF320 TCF20 TAF9B ESRP2 SUPT20H BMPR1A PPP2R5A ODC1 C5 DUSP6 VPS8 ATAD3C PPIC FZD10 ZFP2 LY6E KDELR3 SEMA6D LIAS MAGEA8 EDC4 NFKBIB NFIX CNOT6L LGALS1 ZNF419 CIITA LRBA CELSR3 SSX1 APOC4 DMXL2 IVNS1ABP CASK DROSHA GTSF1L VIL1 CDRT15 DSTN FIGN IFITM3 CCL22 GRK2 KDM5B KAZALD1 WNT16 CHAD CACNG4 ORAI2 MAN1A1 PRICKLE3 RPRD1A CLK2 PNN ZNF532 KISS1R ZNF473 ABTB2 ZNF492 RNF220 PHF14 ZC3HAV1 ALDH18A1 PTPRN2 PLCB3 RDH16 CD2 H1-4 IFNA6 ATP6V0A1 DEFB118 SLC2A2 SEC61G PDIA6 TLR8 CEP162 PNPLA8 TIPIN HRH3 HMGN4 C10orf95 KCNA5 HOXA4 DPY19L4 PANK4 STRN4 GIGYF2 AGTPBP1 FAM8A1 NUCLEOLIN CFTR PTK6 RNF24 ERP27 TGFB3 IRS1 TOX3 CREB5 TSR3 CGA JUNB TMPRSS3 FASTK CAMSAP2 NUCB1 TGM1 FZD3 EPS15L1 DSCAM SDCBP RFXANK ICE2 MEPCE HERC4 DGLUCY TBX6 RAMAC CNRIP1 CFAP36 GPATCH1 PDHA2 CNNM2 ITGA3 C8A NEDD9 CLPB CTBP1 NLGN4X EVX1 BCL11B ZNF682 ISG20 SORBS1 DENND2A CDK6 ZNF43 EXOC7 DUS4L CRB1 EPCIP MAPK3 OVGP1 ZNF136 MNAT1 MACIR NEUROD1 MBD3 MYOZ3 CCNB1IP1 ZBTB7B GATA4 LY6G6C TXNIP NPAS3 U2AF1L4 AVP LAMTOR5 SLC25A31 RPGRIP1 GRID2 AMELX ZFP37 PPHLN1 CSTF3 SLC44A4 COX7A2L FGA HOXB8 TEC ZNF254 AKAP1 SPOCK2 GNAS BRWD3 XRCC5 FPR1 PLA2G4A KLHDC1 HSPA5 PBK PLLP THBD N4BP3 TRMT13 B3GAT3 HSPA14 NUP107 KCNQ2 ZMYM2 UBTF SSTR3 FIZ1 REST GMPR2 FNTB CYSLTR2 KLHL20 DVL2 LRIG2 WAS DLK2 SOX11 BPTF LRRC20 DDAH1 LUC7L2 IRF4 UTP14C DAGLA RACGAP1 HOXC4 ZNF227 ELAVL1 CACNA1E CLIP4 ZNF195 LNPEP ZNF140 FAM114A1 NFYA DMTN NOP53 HIP1R INTS11 CACNA1S NSG1 SMCP PARP16 MYCN HEY1 CEBPD DMPK KAT2A PTGDR2 MPHOSPH8 DSC3 GNG4 SLC27A5 RGS20 PMS1 CASR ZNF85 COL11A2 CD300E KCNE5 DKK2 IL10 GUF1 CCDC33 SMARCA4 B4GALT4 ZNF154 EMX1 SOX4 IGF2R KAT6A MAGEA11 KAT8 PAFAH1B3 SLC25A13 FAM222B PES1 AGO3 SPI1 TMEM207 ZNF638 PIWIL2 PRDM10 IRS2 TBC1D9B PRR3 ADNP TNFRSF1B PABPN1 FOXJ3 CHERP PROM1 KIF3B HNF1A CLIP1 TBC1D15 PPP1R9A VPS26C KDM4B C6orf118 NR4A1 GLIPR2 SLC17A7 CCN1 H3C12 NALF2 DGKD SLC33A2 APOA4 SECISBP2 SREK1 LRRC40 AKT2 TMC7 WHRN COX6A2 KDM3A IRGC CCDC7 ZNF135 AMHR2 GLCCI1 RGCC GAS2L1 RHOXF1 GRINA MYT1L CRYBG2 CERS2 PPP2R1A STON1 EDNRB H3-3B ELP3 PCGF2 CNOT1 LATS1 EHD1 PGBDF SPAG4 INSL3 MIA2

Column: 41419_2023_5788_MOESM3_ESM.txt--Unnamed_12
Caption: on five independent GBM expression datasets for all the human TFs [33] (Supplementary Table **S2**)  Supplementary Table S2
Genes (1044): ASPM MAGEB4 TNFRSF1B HSPBP1 CDC16 CLK4 FCHO1 MSX2 TULP1 GBA2 BACH2 ZNF682 ALDH5A1 PLXNB1 ZNF239 FGA DEPTOR GLA MAP2 ZFP36 CLPB SUV39H2 HAUS3 HEBP1 PNRC2 FZD8 ZNF14 DCTN2 MDM4 ARHGAP44 POLQ CACTIN CFAP47 KIF21B CPA1 ZNF16 CNNM2 MAGEF1 SH3BP1 DMXL1 SOAT1 STK11 GRM6 ARHGAP1 CPB2 ZNF20 MED26 MCM10 HS3ST3A1 PAX1 ID1 MYO3A IRGC MTHFD1 CHST9 FZD1 VPS37C ESPN MELTF BRD3 OSGEPL1 CTIF DVL2 HNRNPA3 COMMD4 FSCN1 KLK14 H3C7 CPSF6 SLC27A2 POM121 ARAP1 FOXC1 ADAMTSL2 NCKAP5L DCAF10 OR5B17 ATP5MF CCR4 FOXM1 SLC9B1 QTRT2 PRR16 NAA16 GLCCI1 SPDEF RTN3 PCSK7 DEFB119 GRM1 CTPS1 ZNF611 SATB2 CXXC4 ATAD3C PPARG PADI4 DLGAP3 GLOD4 ZNF117 ZNF184 DPF1 DNAJA4 AZU1 HCN2 MRM2 PI4KA SLC27A5 RBBP9 CLIC4 SEMA6D ZFR2 HFE PEMT SMARCA4 APOOL ASNS REX1BD FAF2 CACNB2 PBXIP1 FILIP1 PPARD GHRH DCBLD2 HLA-DMB PAQR3 CLTB CA13 GNL3 EARS2 GSTCD MYC B3GALT1 ELF5 MYNN CCN1 HOXD9 HSPB1 ID2 CRTAC1 JPT1 H4C5 LRRTM3 CACNA1B STX2 IDH2 EIF4E ELN SRSF4 ADRB3 BCLAF1 SMG5 ARTN CAMK1 CABP7 HOXA10 OTULINL HIVEP2 TMEM156 CSNK1E ZNF304 DHX9 USP16 SLC8B1 C6orf15 NEK4 PWWP2A OPRPN HOXC12 CD79A CDCA7 CCNL2 HOXB2 GPLD1 CCL3 NPAS3 DDRGK1 RETREG3 MPZ SPATC1L CDKN1B ARID1A EPHB4 COL11A2 BOD1L1 ATP8B4 ARMC1 USP21 PIGG CHST2 ARVCF SLC35E1 SUN1 EIF2A HERC5 CHRNB3 LRRC75B EMILIN3 FARSB MYT1L ACYP2 F3 CMKLR1 MACROH2A2 IRF2BP1 CREBBP NOS1AP TOMM40 ZNF181 KCTD20 IDS MID1 SOAT2 ACD TOP2B PLD2 SGMS1 PEX5L NFKB2 CTCF SLC45A2 GPR37 BAZ1A TAS2R8 CASKIN1 SIRT2 ZFR ADGRB3 GZF1 CACNA2D2 ZFP30 U2AF2 COL6A1 AXL CABIN1 RFC3 MYOD1 FCN2 FAM209A DNAJC6 COL4A6 PHF21B GSPT1 FADD PNMA2 BPGM DOCK9 OARD1 PBLD ALG6 GNG13 CEBPB RNF19B RAB32 LRFN3 FADS2 DOP1A CIRBP ZNF345 IRS1 CHCHD4 PRKAR2A CCDC28B THSD1 ZFHX3 WNT11 LILRA5 SERPINH1 FAXDC2 MDK CBFB DAO BIRC7 KRT75 PDK2 POU4F1 GHITM HSPA14 EHD3 VDR LGALS4 E2F1 NUP205 PUM2 ABCC2 PTK7 ANXA9 SNRPC ADAT2 FGF5 GRIK2 PIK3C2B GSK3A CEBPE FBXO5 SLC17A2 SUZ12 ZNF416 KCNK7 B3GAT3 ZNF43 KHSRP ARHGEF4 SPTA1 ARRB2 TM4SF5 CLCC1 SHTN1 N4BP3 RASSF8 YJU2B UBFD1 NTN3 C4orf33 HUWE1 EFNA2 SUGP1 NDUFA1 NRP1 ZNF83 RHBDL1 UTP14C ARSJ ABCG2 APOA5 NOL4 BCL11B PRDM13 TGFB3 KRI1 HAAO FOSL2 NFKB1 EHMT1 WNT7B BLM CLMP ZNF134 PRDM12 USP2 BHLHE23 ADNP EMSY RNF214 SOX12 CRY1 PRPF40A TTK FUT5 PAFAH1B1 WNT1 MAGEC1 MRPL33 MAP4K5 PRRC2B APOM ZNF592 CHD9 TRIM24 ZNF254 FASTKD3 NOTCH2 KRR1 CRYBG2 DESI2 ADNP2 SCNN1A RABGGTB SPTBN1 HEATR6 CD8B DICER1 GTF3C3 PHF3 BMP7 GMFG PAK5 RIT1 XRCC2 RNASE4 BET1 CCL17 TNPO2 LEAP2 DDX52 B3GNT7 CHST4 ZNF668 TUT7 NKX2-2 STX6 TECPR2 CDSN BTBD9 MAP3K14 PHOX2A SUN5 PTPRC FOXN1 CHRNA3 CEBPG BMP2 GAS2L1 ID3 CNGA3 MAST2 MARK3 CBL ORC1 C19orf18 LPO VRK3 AAR2 HMGB1 ERGIC3 CDH6 CALY BAALC LRRN2 APOBEC3C USP39 GFRA2 POLR3K SLAMF8 HTATSF1 ACADSB RARA ZFP69B LRBA TNR FLRT3 GAB1 RFX2 NDUFA3 HOXB9 ELOA2 DDX19A PPP3CB SEC24D ZNF300 MNX1 NR5A1 JARID2 HACE1 PLEKHG6 CACNA1S TM9SF4 CDK8 MORN1 ARID4B FLOT2 PDCD5 LRP5 NKAIN1 C8A ZNF669 IL36A FRMD1 HOXA9 CATSPERT ZNF473 STAB1 TH NT5C2 DNASE1 HOXA3 CDHR2 PGRMC1 CYP3A7 HPSE2 AJUBA ANKRD11 CD2 KCTD19 PPOX FES RBM8A GAMT CD84 ABCB7 LRRFIP1 TSPAN12 KLF12 CEP76 CAND1 PHLPP2 PRDM9 DAZ1 KRT13 FCHO2 UGT2A1 LUC7L TFRC EXO1 TMC6 RAPSN ITGAM RFX3 CACNG4 ALOX5AP CDK2AP2 ATOH7 ADM BET1L PRDM4 RASIP1 YTHDC1 CHMP5 ARMC8 NUCLEOLIN PPP5C TET1 POLR3E CALHM5 SH3BP4 ZNF211 RSAD2 KLHL18 ITLN2 ALPI MBL2 MYCL DMTF1 SUSD6 RNGTT ATP2B2 PRAMEF12 DDN GNL2 MYO1F NR1D1 SNRPN CPEB1 KRIT1 HMCN1 RALGAPB RAB35 ITFG1 CHST10 USP7 CYP3A43 HERC2 COQ7 SLC6A2 ELAVL1 TRIB3 DLX6 CCL4 CFAP263 ZNF432 PPIC ZFP37 RTL6 RAD23B RPS19 H1-10 JADE3 ZNF606 FAM241B ATP10D FXR2 DARS1 RBM42 CFTR GIMAP5 BRDT CEP55 PLTP KIF13B SDC3 ABL1 SEPHS1 LMNA BZW2 H2AC4 DDX6 MDFI LHX1 GPR75 ERCC2 FAM135A TRPS1 ERG FAM222B SMARCD1 EXTL3 MRPS12 PCDHB9 CCNJ ZNF286A CKAP5 BUB3 GFRA4 HELB RRAGB SLCO6A1 PC TMEM186 DIDO1 KCNH4 GSX1 CGA CASKIN2 EPCIP BLK KCTD1 TRIM50 RSF1 STIMATE ARL15 FGFBP2 PPDPFL KRTAP13-2 ARNT TAF4 HOXD12 EEF2 HNF1A YIPF7 TMEM255A OS9 KLHL20 FXYD6 RAVER2 NUP50 WRAP73 EPC1 RPE65 DUS3L FOSB ETV7 LSM14B KERA PHC1 TTC23 ADGRA3 URB1 CKB FBXL6 IRF3 ERBB3 AGPS BCLAF3 EPDR1 ALX4 CBLC ZFP36L1 ZNF135 ARL4D AGXT CETP RUNX1 ZNF536 TANC2 GPR4 LYRM2 ERAS BANP ZNF446 PHF20L1 IQGAP1 CIMAP1C MICOS13 TEX11 SACK1F DHRS12 MYO15A HTR7 ECHS1 BAZ2B ZNF318 CHRNA6 ZPBP CD180 DMXL2 TMEM266 C5orf24 ADRB2 RNF39 ABCC3 KCNS1 NF2 MARVELD2 C1orf116 PAF1 CHEK1 DSN1 KDM4B KLF1 SLC14A2 DLX1 HELZ PRL PLAUR NASP ATP2C1 PFKP MYH13 RUNDC3A ZNF689 EPPIN GNAZ RPL3 SLC18A3 WEE1 ZNF507 FOXK1 DLG1 CYP7B1 ZNF532 THAP9 RBMS1 FASTKD1 COL1A2 PCID2 COL5A2 ARL4A DZIP1 ZNF579 NAA50 BSDC1 DOHH ZBTB3 SAFB PLXNA3 KAT2A CARD8 SETD2 PLCH1 DYNC1LI2 NKAPD1 ZNF124 PARD3 HGS CNOT11 MEIS1 SMG9 CPXM1 CSNK1G1 SUCLA2 RNF111 WDR83 MIDN IL6ST NICOL1 PRB3 TRIM48 ZNF154 CTDSP1 ARHGAP28 HOXC10 ITGA2B AGFG2 TPR AP1M2 TMEM40 PPP1R10 SLTM DSE CLIC1 GFRA3 COXFA4L2 PWP1 SHOC1 UBAP2 CYP4X1 PPP3R1 HSF2 CUX1 IFITM3 TRO THNSL1 LRRC37B ZNF132 OR51G1 BLZF1 EIF1AX SLC25A44 SP140 DNMBP ADSS1 THAP10 RREB1 AGO3 CLCN7 DPF2 HES4 CUL3 FIGN CARD11 GRB7 SPAM1 MPG ZNF175 HES2 SLC44A4 LAPTM4B POLR3B NRGN IL17RE DPEP1 STEAP4 CST3 HAUS5 NUP62 ZFHX4 CDCA3 HMGN1 ARL16 TAF9B DIPK1C SYNE2 MBNL1 FGF4 TERT QTRT1 ARHGAP17 GNAO1 NHLH1 DNAI1 SALL2 CALML6 FGF18 CSTF2 CD74 PRKACA MAML2 IL1R1 ZNF250 CNR1 SEC24C CHST3 TASOR2 MUC5B ZNF260 KCNN3 SPMIP4 CYP2W1 TSSC4 PIERCE2 MTFR2 KRTAP5-1 DRAP1 PJA2 KLK1 ANKRD2 HSPA4 COL11A1 GCNT4 IRF2 LLGL1 HNMT PLA1A ETV4 TSKS ACMSD IGFBP7 CCDC83 RORC SRSF1 TLK2 TMUB2 LHFPL2 BIRC3 KLF15 CTSG ZSCAN18 SENP6 NRSN2 ABO GEMIN6 TNKS RAB1A BMI1 NME8 TUT4 ASL MAGEB1 HOXD3 KLHL11 PRDM5 ANG DDX27 CCDC85A HOXD13 DNAJA3 SMYD5 RGS6 AMN SPRY1 TRAPPC8 PLAU CDK3 PIANP SEC23A KAT6A MSH5 CCDC106 NXPH4 UPF2 ALKBH6 GALNT11 E2F6 CRMP1 PCDH11Y ZNF106 FRMD4A KLK8 PRP4K MISP F10 CD7 PHKB DNAI7 PRSS8 RAP2B PIGW FOCAD SLC12A9 LTAP1 APOA1 RBM12 OGT RDH11 DDX46 PHF14 CLDN2 MED1 ADGRL1 ERBB4 CPNE2 PCSK6 PRMT1 CNR2 ADCY4 RAPGEF1 TRMT11 NR2C1 DGKB CRH HMGB2 ZNF573 KCNS3 TNFRSF8 USP34 ACP1 ZNF34 PHKA2 CST8 RPGRIP1 KIF5B GH2 XRN2 MT1X PARP11 KRTAP2-4 EZH2 ABHD4 RUSC2 LIME1 HEY1 DOLPP1 PRODH2 GSTM3 EPHX2 H4C3 LAMA2 FRMD8 CSF3R POU2F1 AVIL ZNF174 CD44 PEX2 CXCR5 BCL7A GIT2 TAF2 DLL1 DPY19L4 SAMD10 KMT2E FKBP15 DBH SYPL1 DNAAF6 ASH1L SLC6A20 DST PIK3R4 ANKRD24 IFITM1 ANP32D CREB5 EYA2 DNMT3L PCDHB10 GRIN1 BCL7C PGR CHD8 HAS2 PSG2 ZNF285 ZSCAN26 ZNF155 CNOT10 MSLN TMX1 ZNF8 CSNK1G3 GIGYF2 CDC5L CALML5 SHOX2 IQSEC1 BICD2 TLX1 SLC46A3 SH2B1 MANSC1 ERN2 TTYH1 LDHA ATP2A3 ESS2 ZNF224 NR5A2 P2RX1 LMBRD1 ZSCAN2 GYG2 AQP2 DDX49 KHNYN LRATD2 EXOC2 ORMDL3 GEMIN7 CLDN14 KIAA0408 FMNL1 YIPF3
